Gene lists read by software from the paper's tables and supplementary files (Rummagene). Names were converted to human gene symbols, whatever the organism studied; row order is not kept.

Genes (159): ABT1, ACAP1, ADAM11, ADGRA3, ADGRB2, AIF1L, AKR1B1, AMER1, ANXA6, APOC1, ARID5A, ARL2BP, ASMTL, AXL, BASP1, BMF, C14orf132, CA12, CAPN5, CBR3, CCDC34, CCNE1, CDK5R1, CEP104, CKAP4, COQ8A, CREB3L1, CRLF2, CXCL8, CXCR4, CYB5R2, DBN1, DEPP1, DIPK1A, DNAJC12, DNAJC18, DRC7, DSC2, DUSP10, DUSP2, EGR1, EGR3, ELK3, EPHB2, ETNK2, EVA1A, FAM171A2, FAM3C, FAM43A, FES, FHL1, FURIN, FUT8, GJA3, GNAZ, GOLM1, GPRC5B, GRB10, H2BC13, HELZ2, HIP1, HMGA2, HSPB3, ID1, IER3, IFI16, IFT70A, IL11, IL17RD, IL31RA, IL6, ITGA5, JUNB, KCNQ5, KIF3C, KLF2, KLHDC10, KRABD3, LIAT1, MAD2L1BP, MAP1A, MARCKSL1, MFGE8, MFHAS1, MKX, MXI1, MYO1D, N4BP3, NCS1, NEO1, NEU1, NINJ1, NRG1, OLR1, OSCP1, P3H2, PARD6G, PCDH1, PDLIM3, PHYHIP, PIK3AP1, PKIG, PKN1, PLAG1, PLEKHB1, PLPPR2, PODXL2, PPP2R5B, PROS1, PRPH, PTPRR, RAB9A, RABAC1, RBM38, RGS19, RHOG, RIGI, RIPK2, RNF150, RNF26, SAMD9, SDR16C5, SELENOM, SEMA4C, SERPINE2, SERPING1, SERTAD4, SGMS1, SH2B3, SH3PXD2B, SHANK3, SLC30A3, SLC35C1, SLCO2A1, SMPDL3B, SOCS3, SPOCD1, ST6GAL1, STARD3, STAT4, SULT1C2, SV2B, TCTN2, TMCC2, TMEM47, TMEM67, TMTC3, TNFRSF9, TNNT1, TP53I11, TRAF1, TTC21A, TTYH3, TUBB4B, TULP2, TUSC3, VPS18, WIPF3, ZNF675
Column: 12943_2019_1082_MOESM3_ESM.xlsx-Sheet1-Gene_ID
Caption: putative targets were retarded for degradation, we mainly focused on the upregulated transcripts (Fig. **3**)  Additional file 3: Table S2. Upregulated genes in YTHDF2-deficient SMMC7721 cells

Genes (159): ABT1, ACAP1, ADAM11, ADGRA3, ADGRB2, AIF1L, AKR1B1, AMER1, ANXA6, APOC1, ARID5A, ARL2BP, ASMTL, AXL, BASP1, BMF, C14orf132, CA12, CAPN5, CBR3, CCDC34, CCNE1, CDK5R1, CEP104, CKAP4, COQ8A, CREB3L1, CRLF2, CXCL8, CXCR4, CYB5R2, DBN1, DEPP1, DIPK1A, DNAJC12, DNAJC18, DRC7, DSC2, DUSP10, DUSP2, EGR1, EGR3, ELK3, EPHB2, ETNK2, EVA1A, FAM171A2, FAM3C, FAM43A, FES, FHL1, FURIN, FUT8, GJA3, GNAZ, GOLM1, GPRC5B, GRB10, H2BC13, HELZ2, HIP1, HMGA2, HSPB3, ID1, IER3, IFI16, IFT70A, IKBKE, IL11, IL17RD, IL31RA, IL6, ITGA5, JUNB, KCNQ5, KIF3C, KLF2, KLHDC10, KRABD3, LIAT1, MAD2L1BP, MAP1A, MARCKSL1, MFGE8, MFHAS1, MKX, MXI1, MYO1D, N4BP3, NCS1, NEO1, NEU1, NINJ1, NRG1, OLR1, OSCP1, P3H2, PARD6G, PCDH1, PDLIM3, PHYHIP, PIK3AP1, PKIG, PKN1, PLAG1, PLEKHB1, PODXL2, PPP2R5B, PROS1, PRPH, PTPRR, RAB9A, RABAC1, RBM38, RGS19, RHOG, RIGI, RIPK2, RNF150, RNF26, SAMD9, SDR16C5, SELENOM, SEMA4C, SERPINE2, SERPING1, SERTAD4, SGMS1, SH2B3, SH3PXD2B, SHANK3, SLC30A3, SLC35C1, SLCO2A1, SMPDL3B, SOCS3, SPOCD1, ST6GAL1, STARD3, STAT4, SULT1C2, SV2B, TCTN2, TMCC2, TMEM47, TMEM67, TMTC3, TNFRSF9, TNNT1, TP53I11, TRAF1, TTC21A, TTYH3, TUBB4B, TULP2, TUSC3, VPS18, WIPF3, ZNF675
Column: 12943_2019_1082_MOESM3_ESM.xlsx-Sheet1-Gene_Name
Caption: putative targets were retarded for degradation, we mainly focused on the upregulated transcripts (Fig. **3**)  Additional file 3: Table S2. Upregulated genes in YTHDF2-deficient SMMC7721 cells

Genes (294): ABCA1, ABHD14A-ACY1, ABHD6, ACSL5, ADAM11, ADGRB2, ADM5, ADNP, AFAP1L1, AGO1, ALOX5, AMH, ANGPTL2, ANGPTL4, APC, ARG2, ARHGAP22, ARHGAP25, ARID5A, ARL2BP, ARL4C, ARMC10, ARPC5, ATF7-NPFF, ATP2A3, BACC1, BAIAP3, BCAM, BCL2L2, BMPR1B, BRD3OS, BTBD19, C14orf132, C7orf25, CA12, CA9, CACNA1B, CACNA1H, CACNA1I, CACNB4, CANT1, CATSPERE, CCDC116, CCDC154, CCL26, CCNT2, CCP110, CDIN1, CERS1, CGREF1, CITED2, CNOT9, CNTF, COL6A2, CPLX3, CREB3L3, CRLF1, CRLF2, CXCR4, CXXC5, CYB5B, CYP27C1, DAB1, DAZAP2, DCPH1, DDX3X, DEPTOR, DERL3, DGKH, DHRS13, DNAL1, DOCK6, DUSP4, EEF1AKMT3, EGR1, ENC1, EPHA7, EPHB2, ESR2, ETV5, FAM131A, FAM13C, FAM193B, FAM227A, FAM229A, FHL1, FKRP, FMC1-LUC7L2, FRMD3, FSD1, FYTTD1, GALNT16, GALNT4, GARNL3, GASK1B, GBP2, GCNT1, GCOM1, GINS4, GJA3, GJB2, GNAO1, GOLGA8A, GOLGA8O, GOLM1, GPATCH2L, GPD1L, GPR146, GPR161, GSKIP, H2AC6, H2BC18, HAPSTR1, HAS3, HES7, HIP1, HIPK1, IER2, IFI16, IFITM10, IGFBP6, IL11, IL31RA, INSIG2, JCAD, JPT2, KCND1, KIAA1755, KIF21B, KIF3C, KIRREL1, KLHL11, KLHL26, KLHL36, KRT15, KRT16, MACROD2, MAFF, MAP1A, MAP3K12, MAP3K13, MAPK13, MAPK14, MAST1, MDFIC, METTL1, MEX3C, MFSD2A, MICALL2, MINDY4, MIS12, MLH3, MNMIP1, MOB4, MRFAP1, MRPL34, MSI2, MYEOV, MYH15, NAV1, NDE1, NDRG4, NECAB2, NEURL1B, NKAPD1, NMU, NOG, NOTCH3, NR6A1, NRSN2, NUP50, NUP62, ORAI3, PAG1, PALM, PAX8, PCDH1, PCDHGB7, PCMTD1, PEG10, PIP5KL1, PLA2G4B, PLCXD1, PLSCR3, PLXNB3, PPAN-P2RY11, PPFIA4, PRDM2, PRG2, PROM2, PSD4, PTCH2, RAB6B, RAD54L2, RALGAPA2, RAP1GAP2, RASA4B, RBM12B, RIMKLA, RND1, RNF157, RNMT, RORA, RPL17-C18orf32, RSAD1, SCART1, SCHIP1, SCN8A, SEPTIN5, SERPINE2, SERPING1, SERTAD1, SETD6, SH3PXD2B, SHANK3, SLAMF7, SLC19A1, SLC19A2, SLC25A22, SLC29A4, SLC2A3, SLC39A14, SLC45A3, SLC66A2, SLC9A6, SLX1B, SMIM12, SPOCD1, SPRY4, SPTB, SPTBN5, SRGAP2, SYNGR1, SZRD1, TANC2, TAX1BP3, TBC1D24, TBC1D3E, TBXA2R, TCAF2, TENT5C, TFCP2L1, TLCD3A, TLCD4-RWDD3, TMEFF1, TMEM158, TMEM231, TMEM250, TMEM255B, TMEM33, TMEM41A, TMEM47, TMEM86B, TNNT1, TOR1AIP1, TP53I11, TPST2, TRAPPC5, TREX2, TRIM32, TRIM39-RPP21, TRIM56, TSC1, TSN, TTYH2, TUBA4A, U2AF1, UCN2, UNC13A, UNC5B, UNG, USP31, VGF, VIP, WDR54, WNT11, ZBTB21, ZDHHC11, ZFYVE28, ZKSCAN1, ZMAT3, ZNF155, ZNF180, ZNF221, ZNF25, ZNF487, ZNF496, ZNF556, ZNF589, ZNF672, ZNF678, ZNF841, ZSCAN25, ZSWIM9
Column: 12943_2019_1082_MOESM4_ESM.xlsx-all_counts_R1106OEHX12_vs_R1106-Gene_ID
Caption: phosphorylation of STAT3, in comparison to the control cells (Fig. 3i-j and Additional file **4**)  Additional file 4: Table S3. Downregulated genes in YTHDF2-overexpressed SMMC7721 cells

Genes (294): ABCA1, ABHD14A-ACY1, ABHD6, ACSL5, ADAM11, ADGRB2, ADM5, ADNP, AFAP1L1, AGO1, ALOX5, AMH, ANGPTL2, ANGPTL4, APC, ARG2, ARHGAP22, ARHGAP25, ARID5A, ARL2BP, ARL4C, ARMC10, ARPC5, ATP2A3, BACC1, BAIAP3, BCAM, BCL2L2, BMPR1B, BRD3OS, BTBD19, C14orf132, C7orf25, CA12, CA9, CACNA1B, CACNA1H, CACNA1I, CACNB4, CANT1, CATSPERE, CCDC116, CCDC154, CCL26, CCNT2, CCP110, CDIN1, CERS1, CGREF1, CITED2, CNOT9, CNTF, COL6A2, CPLX3, CREB3L3, CRLF1, CRLF2, CXCR4, CXXC5, CYB5B, CYP27C1, DAB1, DAZAP2, DCPH1, DDX3X, DEPTOR, DERL3, DGKH, DHRS13, DNAL1, DOCK6, DUSP4, EEF1AKMT3, EGR1, ENC1, EPHA7, EPHB2, ESR2, ETV5, FAM131A, FAM13C, FAM193B, FAM227A, FAM229A, FHL1, FKRP, FMC1-LUC7L2, FRMD3, FSD1, FYTTD1, GALNT16, GALNT4, GARNL3, GASK1B, GBP2, GCNT1, GCOM1, GINS4, GJA3, GJB2, GNAO1, GOLGA8A, GOLGA8O, GOLM1, GPATCH2L, GPD1L, GPR146, GPR161, GSKIP, H2AC6, H2BC18, HAPSTR1, HAS3, HES7, HIP1, HIPK1, IER2, IFI16, IFITM10, IGFBP6, IGSF9B, IL11, IL31RA, INSIG2, JCAD, KCND1, KIAA1755, KIF21B, KIF3C, KIRREL1, KLHL11, KLHL26, KLHL36, KRT15, KRT16, LRP3, MACROD2, MAFF, MAP1A, MAP3K12, MAP3K13, MAPK13, MAPK14, MAST1, MDFIC, METTL1, MEX3C, MFSD2A, MICALL2, MICOS10-NBL1, MINDY4, MIS12, MLH3, MNMIP1, MOB4, MRFAP1, MRPL34, MSI2, MYEOV, MYH15, NAV1, NDE1, NDRG4, NECAB2, NEURL1B, NKAPD1, NMU, NOG, NOTCH3, NR6A1, NRSN2, NUP50, NUP62, ORAI3, PAG1, PALM, PAX8, PCDH1, PCDHGB7, PCMTD1, PDK3, PEG10, PIP5KL1, PLA2G4B, PLCXD1, PLXNB3, PPAN-P2RY11, PPFIA4, PRDM2, PRG2, PROM2, PSD4, PTCH2, RAB6B, RAD54L2, RALGAPA2, RAP1GAP2, RASA4B, RBM12B, RIMKLA, RND1, RNF157, RNMT, RORA, RPL17-C18orf32, RSAD1, SCART1, SCHIP1, SCN8A, SERPINE2, SERPING1, SERTAD1, SETD6, SH3PXD2B, SHANK3, SLAMF7, SLC19A1, SLC19A2, SLC25A22, SLC29A4, SLC2A3, SLC39A14, SLC45A3, SLC66A2, SLC9A6, SLX1B, SMIM12, SPOCD1, SPRY4, SPTB, SPTBN5, SRGAP2, SYNGR1, SZRD1, TANC2, TAX1BP3, TBC1D24, TBC1D3E, TBXA2R, TCAF2, TENT5C, TFCP2L1, TLCD3A, TLCD4-RWDD3, TMEFF1, TMEM158, TMEM231, TMEM250, TMEM255B, TMEM33, TMEM41A, TMEM47, TMEM86B, TNNT1, TOR1AIP1, TP53I11, TPST2, TRAPPC5, TREX2, TRIM32, TRIM39-RPP21, TRIM56, TSC1, TSN, TTYH2, TUBA4A, U2AF1, UCN2, UNC13A, UNC5B, UNG, USP31, VGF, VIP, WDR54, WNT11, ZBTB21, ZDHHC11, ZFYVE28, ZKSCAN1, ZMAT3, ZNF155, ZNF180, ZNF221, ZNF25, ZNF487, ZNF496, ZNF556, ZNF589, ZNF672, ZNF678, ZNF841, ZSCAN25, ZSWIM9
Column: 12943_2019_1082_MOESM4_ESM.xlsx-all_counts_R1106OEHX12_vs_R1106-Gene_Name
Caption: phosphorylation of STAT3, in comparison to the control cells (Fig. 3i-j and Additional file **4**)  Additional file 4: Table S3. Downregulated genes in YTHDF2-overexpressed SMMC7721 cells

Paper: PMC6859620
